Gene lists read by software from the paper's tables and supplementary files (Rummagene). Names were converted to human gene symbols, whatever the organism studied; row order is not kept.

Genes (9): ACVR1C, GPX3, NFKB1, NLRP12, PPARGC1A, GCLM, CASP3, PRKAA2, GPX8
Column: v1.xml-Table_9-Item

Paper: PMC13510141
